Source: Rummagene, which extracts columns of genes from supplementary tables. Genes are given as human symbols even where the study used another organism, and not in the table's order.

Genes (7): ATP5PF, F2, F3, F5, F7, F8, F9
Column: pharmaceutics-15-00316.nxml--Formulation_Name
Caption: order, Higuchi, and Korsmeyer-Peppas models to analyze the kinetics of the FMT floating tablets (**Table 4**)  Fitting parameters of famotidine release from 3D-printed tabletsF1F2F3F4F5F6F7F8F9

Paper: PMC9965838
